Paper: PMC12749831
Gene lists read by software from the paper's tables and supplementary files (Rummagene). Names were converted to human gene symbols, whatever the organism studied; row order is not kept.

Column: 41598_2025_28395_MOESM2_ESM.xlsx-2012-joint_genes
Genes (24): ADO, AMT, ARFRP1, ATG16L1, CARD9, CAVIN1, CCDC116, CCT6B, CISD1, CUL2, EIF3C, FUT2, ICOSLG, IL12B, IL33R, LACC1, LNPEP, LRRK2, NDFIP1, PEX13, PNMT, PTPN2, SMAD3, TNFSF15

Column: 41598_2025_28395_MOESM2_ESM.xlsx-2017-joint_genes
Genes (41): ADAM15, ADCY3, ADO, BLTP1, CCDC116, CUL2, DCLRE1B, DCTN4, DOCK8, ERAP2, FIBP, FUT2, GIGYF1, ICOSLG, IL12B, ITLN1, KSR1, LACC1, LRRK2, MAP3K8, MST1, MTMR3, NCF4, NDFIP1, NFATC2IP, NRIP1, PARK7, PEX13, PLCL1, PNMT, PPP1R14B, PPP5C, PTPN2, RFT1, RMI2, RNASET2, RSPO3, SMAD3, SP140, STMN3, ZBTB38

Column: 41598_2025_28395_MOESM3_ESM.xlsx-Sheet_1-Gencode
Genes (596): AAMP, AARS2, ABCG5, ABL2, ABO, ACO2, ACTA2, ADAD1, ADAM30, ADAMTS6, ADAP1, ADCY3, ADCY7, ADGRL2, ADRA1D, AIF1, AKAP11, ALDH5A1, AMT, ANK2, ANKRD10, ANKRD55, ANTXR2, ANXA6, APBB1IP, APEH, APOBR, ARFRP1, ARHGEF2, ASAP2, ASCC2, ASXL1, ATG16L1, ATG16L2, ATG4C, ATP2A2, ATXN2, AURKAIP1, B3GALT6, BACH2, BANK1, BICD2, BLTP1, BMP6, BRAP, BRD2, BSN, BTBD8, BTNL2, C16orf96, C17orf67, C1QTNF12, C1orf141, C6orf132, C6orf15, C7orf33, CACNA1S, CACNA2D1, CAPZB, CARD9, CAVIN1, CBLC, CCDC18, CCDC191, CCDC88B, CCL11, CCL2, CCL20, CCL21, CCL7, CCND3, CCNL2, CCNY, CCR6, CD200, CD226, CD244, CD28, CD40, CD6, CDC37, CDC42SE2, CDH1, CDH13, CDHR3, CDIP1, CDKAL1, CDSN, CEBPA, CELSR3, CEP43, CHD5, CHD6, CISD1, CLCA2, CLN3, CMC1, CNTF, CNTNAP2, COMMD7, COQ8B, COX19, CPEB4, CRB1, CREM, CRK, CRTC3, CSF2RB, CSMD1, CTF1, CTIF, CTSS, CTSW, CUL1, CUL2, CUX2, CXCR1, CXCR2, CXCR5, CYLD, CYTL1, DAD1, DAG1, DAP, DCTPP1, DEMA1, DENND1B, DENND3, DGKH, DLD, DNAJC28, DNLZ, DNMT3A, DNMT3B, DOCK7, DOCK8, DONSON, DPM3, DR1, DRC5, DTNB, DYNC2LI1, DYRK3, EEF1AKMT2, EFEMP2, EFNA1, ELF1, ELL, ELMO1, EMSY, ENSA, ENTR1, EP300, EPB41L4A, EPHB4, EPO, ERAP1, ERAP2, ERBB3, ERGIC1, ERN1, ERRFI1, ETS1, FADS1, FADS2, FAM171B, FAM177A1, FAP, FAS, FBLN1, FBXL17, FBXL19, FCGR2A, FCGR2B, FCGR3A, FCHSD2, FCRLB, FEN1, FERMT1, FIBP, FNBP1, FNDC3A, FOS, FOSL1, FOSL2, FOXO3, FOXP1, FOXP2, FRMPD2, FSTL1, FUT2, GAL3ST2, GALC, GALNTL6, GARRE1, GART, GBA1, GCKR, GIGYF1, GIPC2, GNA12, GNB2, GOLPH3L, GOPC, GPBAR1, GPLD1, GPR137, GPR18, GPR183, GPR35, GPR65, GPX4, GRB7, GRP, GSAP, GSDMB, GTF2I, GUCA1B, HCK, HDAC7, HECTD4, HGFAC, HHEX, HIF3A, HINT1, HIPK1, HLA-C, HLA-DMA, HLA-DQA1, HLA-DQB1, HLA-DRA, HLA-DRB1, HLA-F, HORMAD1, HORMAD2, HSD3B7, HSPA6, HUNK, IFIH1, IFNGR2, IFNLR1, IFT81, IGF2, IKZF1, IKZF3, IKZF4, IL10, IL12RB2, IL18R1, IL18RAP, IL19, IL1R1, IL1R2, IL2, IL21, IL23R, IL27, IL2RA, IL3, IL33R, IL6R, IMPG2, INAVA, INKA2, INTS11, IPMK, IPPK, IRF1, IRF2BP2, IRF4, IRF5, IRF6, IRF8, IRGM, ISYNA1, ITGA4, ITGAL, ITGAV, ITGB3, ITLN1, ITPKC, IZUMO1, JAK2, JAZF1, KCTD3, KEAP1, KHDC4, KIAA0319, KIF21B, KIF3B, KPNA7, KPNB1, KRTCAP2, KSR1, LACC1, LCE3A, LCE3B, LCE3D, LEMD2, LIME1, LITAF, LNPEP, LPIN3, LPP, LPXN, LRRC58, LRRK1, LRRK2, LSM14A, LST1, LTA, LTBR, LURAP1L, LUZP2, LY75, MACROD2, MAGI1, MAGI3, MAMSTR, MAP3K8, MAPKAPK2, MCCD1, MED20, MED4, MFSD1, MFSD12, MGRN1, MICB, MLN, MPZ, MPZL2, MRPL20, MRS2, MST1, MTMR3, MTPAP, MUC19, MUC21, MUC22, MXRA8, MYRF, NAA25, NCOA5, NCOR2, NDFIP1, NELL1, NFATC1, NFKB1, NFKBIA, NFKBIE, NFKBIL1, NICN1, NKD1, NKX2-3, NLRP1, NOD2, NOS2, NOTCH1, NOTCH2, NOTCH4, NPEPPS, NR5A2, NRP1, NUDT12, NUDT15, NUPR1, NXPE1, NXPE4, ODF2L, OPCML, OR5B21, ORMDL3, OSMR, OTUD3, PARK7, PDE4A, PDK1, PER3, PGAP3, PHACTR2, PHF5A, PKIG, PLA2G2D, PLA2G4A, PLA2R1, PLAGL2, PLAU, PLCG1, PLCL1, PLCXD2, PLEKHH2, PNKD, POFUT1, POLR3H, POP7, PPM1G, PPP2R3C, PPP5C, PRDM1, PRDX5, PRKCB, PRKCQ, PRORP, PRR5L, PRXL2A, PSMA6, PSMB10, PSMD14, PSORS1C1, PTCD2, PTK2B, PTPN2, PTPN22, PTPRC, PTPRD, PUS10, PUSL1, PWP2, PYGO2, RAP1A, RARB, RASGRP1, RASIP1, RASSF5, RAVER1, RBM17, RBPJ, REL, RFT1, RFX4, RGS14, RHOA, RIC8B, RIPK2, RIT1, RMI2, RNASET2, RNF186, RNF220, RNFT1, RORA, RORC, RPL3, RPS6KA4, RPS6KB1, RPS9, RSBN1, RSPO3, RTEL1, RUFY4, RUNX3, SAG, SANBR, SBK1, SBNO2, SBSPON, SDF4, SDHC, SDK1, SENP7, SEPHS2, SERBP1, SERPINB6, SETBP1, SETD1A, SH2B3, SHC1, SIRAL2, SKAP2, SLAIN2, SLAMF8, SLC12A9, SLC22A23, SLC22A4, SLC22A5, SLC25A24, SLC26A3, SLC26A6, SLC2A13, SLC2A4RG, SLC34A1, SLC35D1, SLC39A11, SLC39A8, SLC43A3, SLC50A1, SLC7A10, SLC9A4, SLC9A8, SLCO6A1, SMAD3, SMC1B, SMCHD1, SMIM3, SMURF1, SNAPC4, SNN, SNX20, SON, SORCS2, SOX14, SP140, SPATA31F1, SPATC1, SPDYC, SPMIP7, SPRED2, SSBP4, ST8SIA4, STAT3, STAT4, STAT5B, STMN3, STX1B, SUCLA2, SULF1, SULT1A1, SUOX, SYNDIG1L, SYNGR1, SYVN1, TAB2, TAF8, TAGAP, TAGLN2, TCERG1L, TCF4, TCTA, TEKTIP1, TET2, TGFBR2, THADA, THEMIS, TIMD4, TLR4, TM9SF4, TMEM106B, TMEM151B, TMEM17, TMEM258, TNF, TNFAIP3, TNFRSF14, TNFRSF1A, TNFSF11, TNFSF15, TNFSF8, TNIP1, TNP2, TOB2, TOP1, TRAFD1, TRAP1, TRAPPC10, TRERF1, TRPM3, TSBP1, TSHZ2, TSPAN14, TUBD1, TYK2, UBAC2, UBALD1, UBASH3A, UBE2L3, UBE3D, UPK3A, UQCR10, USP1, USP12, USP34, USP49, UTS2, VSTM2B, VWA7, XPO1, YDJC, ZBTB16, ZBTB38, ZBTB40, ZBTB46, ZC3H12C, ZC3H15, ZDHHC23, ZFP36L1, ZFP91, ZGPAT, ZHX3, ZMAT5, ZMIZ1, ZNF300, ZNF365, ZNF568, ZNF831, ZPBP2, ZSWIM2

Column: 41598_2025_28395_MOESM5_ESM.xlsx-gwas-association-downloaded_202-REPORTED_GENE_S
Genes (251): ACTA2, ACTR3B, ADAM30, ADCY3, ADCY7, ADGRL2, ADRA1D, AIF1, AKAP11, ANKRD30A, ANKRD55, ANTXR2, ASAP2, ATG16L1, ATXN2L, BACH2, BANK1, BRD2, BSN, BTBD8, C10orf67, C17orf67, CACNA2D1, CAPZB, CARD9, CCL20, CCND3, CCR6, CD226, CD28, CD40, CD40LG, CD6, CD96, CDH13, CDKAL1, CEP43, CLCA2, CLEC16A, CMC1, CNTNAP2, CPEB4, CRB1, CREM, CXCR2, CYTL1, DAG1, DAP, DENND1B, DNMT3A, DNMT3B, EFNB2, EIPR1, EMSY, ERAP1, ERAP2, ERN1, ETS1, EYA1, FADS1, FAP, FBLN1, FCGR2A, FER, FERMT1, FIBP, FNBP1, FNDC3A, FOS, FOSL2, FOXO3, FOXP1, FOXP2, FUT2, GABRA5, GAL3ST2, GCKR, GGTLC2, GLYAT, GNA12, GPR35, GSAP, HDAC7, HGFAC, HIPK1, HLA-C, HLA-DQB1, HNF4A, HSPA6, HUNK, ICOSLG, IFIH1, IFNGR2, IFNLR1, IKZF3, IL10, IL12B, IL12RB2, IL18R1, IL1R1, IL1R2, IL21, IL23R, IL27, IL2RA, IL5, IL6R, INAVA, INS, IRF1, IRF5, IRGM, ITGA4, ITGAL, ITLN1, JAK2, JAZF1, KEAP1, KSR1, LACC1, LCE3B, LPP, LRRK2, LTBR, LURAP1L, LY75, MAFB, MAGI1, MAP3K8, MFSD1, MST1, MTMR3, MYRF, NCF4, NDFIP1, NELL1, NFATC1, NFKB1, NFKBIA, NKX2-3, NOD2, NOS2, NOTCH1, NPEPPS, NR5A2, NXPE1, OR5B21, ORMDL3, OSMR, PARK7, PHLDB2, PIK3R1, PKIG, PLA2G2D, PLAU, PLCL1, PPP2R3C, PPP5C, PRDM1, PRKCB, PRKCQ, PRLR, PSMB10, PSMG1, PTGER4, PTPN2, PTPN22, PTPRC, PUS10, RAP1A, RASGRP1, RAVER1, RBMX, RIC8B, RIPK2, RNF186, RORC, RPS6KB1, RSPO3, RUNX3, SBK1, SBNO2, SDF4, SERPINB6, SETD1A, SH2B3, SIRAL2, SKAP2, SLAMF8, SLC26A3, SLC39A11, SLC9A8, SLCO6A1, SMAD3, SNX20, SOCS1, SOX11, SP140, SPMIP7, STAT3, STAU1, STK11, SULF1, SUOX, SYVN1, TAB1, TAB2, TAGAP, TAGLN2, TBC1D1, TCERG1L, TCF4, TENM3, THADA, TLR4, TMEM106B, TNFAIP3, TNFRSF14, TNFRSF1A, TNFRSF6B, TNFSF11, TNFSF15, TNFSF18, TNFSF8, TNIP1, TNP2, TRAP1, TRPM3, TSHZ2, TSPAN14, TYK2, UBAC2, UBASH3A, UBE2D1, UBE2L3, UBE3D, UCN, UQCR10, USP1, VAMP3, VSTM2B, YDJC, ZBTB16, ZBTB38, ZC3H12C, ZDHHC23, ZFP36L1, ZMIZ1, ZNF365, ZNF831, ZPBP2

Column: 41598_2025_28395_MOESM5_ESM.xlsx-gwas-association-downloaded_202-UPSTREAM_GENE_ID
Genes (135): ACTR3B, ADAD1, ADAM30, AKAP11, ANKRD10, ATG16L1, ATP6V1G3, B3GALT6, CAMK2G, CCL2, CCL21, CD244, CD28, CDHR3, CDKAL1, CEP43, CFAP45, CLEC16A, COMMD7, CTIF, CXCR2, DMRTA1, DUSP22, ELL, EMSY, ERAP1, FAP, FCHSD2, FOSL2, FOXP2, FUT2, GAD2, GIPC2, GNPDA1, GPR35, GRB7, HIF3A, HLA-DQB1, HLA-DRB1, HORMAD2, HS3ST1, HSPA6, IFNLR1, IFT81, IL12B, IL15RA, IL18RAP, IL1R2, IL2, IL27, IL3, IPPK, ITLN1, KANK4, KCP, KLF6, LACC1, LCE3B, LDHD, LITAF, LMBR1, LOC124902436, LRIG2, LTA, LTBR, MAFB, MAMSTR, MED13L, MPZL2, NAB1, NCF4, NCR3, NKD1, NKX2-3, NOS2, NOTCH4, NRP1, NUDT12, OR5B21, PDE4A, PDGFB, PHTF1, PIK3R1, PLA2G5, PLCL1, POFUT1, POP7, PPM1G, PRDX5, PRORP, PSMA6, PSMB10, PTCD2, RASGRP1, RBMS3, RBX1, RGS14, RMI2, RNASET2, RPL3, RPS26, RPS6KA4, RUNX3, RXRA, SBK1, SEC11C, SLC22A5, SLC2A13, SLC43A3, SLC7A10, SLC9A4, SMIM3, SMNDC1, SMURF1, SNX20, SPMIP7, ST8SIA4, SYVN1, TBC1D1, TCERG1L, TENM3, TENM4, TEX48, THEMIS, THSD7A, TMCO4, TMEM174, TNFSF15, UBAC2, UBE2L3, XKR9, XPO1, ZBTB9, ZFP36L1, ZPBP2

Column: 41598_2025_28395_MOESM5_ESM.xlsx-gwas-association-downloaded_202-DOWNSTREAM_GENE_ID
Genes (139): ADO, APBB1IP, AQP12B, ASCL2, ATG4C, ATP2A2, C1QTNF12, C6orf15, CCDC88B, CCL2, CCL20, CCL7, CCNY, CCR6, CD3E, CD40, CEBPA, CNTN5, COL5A1, CPEB4, CSF2, CSF2RB, CUL2, CXCR1, CXCR5, CYTL1, DCTD, DGKH, DLD, DNMT3B, DUSP22, EBLN1, EPO, ERAP2, ERBB3, ETS1, EYA1, FCGR2A, FKBP8, FOS, GLS, GRHL3, GRP, GSDMB, HHEX, HINT1, HLA-B, HLA-DQA1, IFIH1, IKZF1, IKZF3, IL10, IL12RB2, IL1R1, IL2, IL21, IL2RA, IPMK, IQCJ-SCHIP1, IRF2BP2, IRF4, IRF5, IRGM, ITGA4, ITLN1, ITLN2, JAK2, KEAP1, KIF21B, KIF3B, KPNA7, KRTCAP2, LCAT, LCE3A, LITAF, LPXN, LSM14A, LYRM9, MAGI3, MAMSTR, MAP3K8, MDFIC, NDFIP1, NFKBIA, NKX2-3, NOD2, NOM1, NOTCH2, NPIPB6, NRBP1, NRXN3, NUPR1, OTUD1, OTUD3, PLA2G2D, PLAU, PLB1, PPARGC1B, PPP5C, PRDM1, PSMA6, PTPN2, PTPRC, PTPRK, RASIP1, RBM43, RBPJ, RNF186, RPL3, RSBN1, SAG, SLC25A24, SLC25A28, SLC34A1, SLC39A11, SLC9A2, SLC9A4, SMAD7, SNN, SNX20, SORCS2, SPATA31F1, SPEF2, STMN3, SYNGR1, SYPL1, SYSRN, TAGLN2, TMEM106B, TNF, TNFSF15, TNFSF18, TSHZ2, TTC33, USP1, YDJC, ZBTB40, ZFP1, ZFP36L1

Column: 41598_2025_28395_MOESM5_ESM.xlsx-gwas-association-downloaded_202-SNP_GENE_IDS
Genes (287): ABL2, ABO, ACO2, ADAD1, ADAM30, ADAMTS6, ADCY3, ADCY7, ADGRL2, ADRA1D, AHR, ALDH5A1, ANK2, ANKRD55, ANTXR2, APEH, ASAP2, ATG16L1, ATXN2, ATXN2L, BACH2, BANK1, BLTP1, BMP6, BRD2, BSN, BTBD8, C16orf96, C17orf67, C1orf141, CACNA2D1, CAPZB, CARD9, CAVIN1, CBLC, CCDC88B, CCND3, CCNL2, CD200, CD226, CD244, CD28, CD40, CD6, CD96, CDC37, CDC42SE2, CDH1, CDH13, CDKAL1, CELSR3, CEP43, CHD5, CIMIP7, CLCA2, CLEC16A, CLN3, CMC1, CNTNAP2, COQ8B, CPEB4, CRB1, CREM, CRK, CRYZL1, CSMD1, CUL1, DAD1, DAG1, DAP, DCBLD1, DEMA1, DENND1B, DENND3, DNMT3A, DOCK7, DOCK8, DR1, DTNB, EEF1AKMT2, EFEMP2, ELF1, ELMO1, EPHB4, ERAP1, ERAP2, ERGIC1, ERN1, ETS1, FBLN1, FCGR2A, FCHSD2, FERMT1, FIBP, FNBP1, FNDC3A, FOXO3, FOXP1, FRMPD2, FUT2, GAL3ST2, GALC, GALNTL6, GATD3, GCKR, GLYAT, GNA12, GPR35, GPR65, GRM7, HDAC7, HECTD4, HGFAC, HIPK1, HORMAD1, HORMAD2, HUNK, IFIH1, IFNGR2, IKZF3, IL10, IL12RB2, IL18R1, IL18RAP, IL19, IL1R1, IL23R, IL27, IL2RA, IL6R, IMPG2, INAVA, INKA2, INTS11, IPMK, IRF1, IRF6, IRGM, ITGA4, ITGAL, ITGAV, ITGB3, ITLN1, JAK2, JAZF1, KEAP1, KSR1, LACC1, LITAF, LOC124902436, LPP, LRRK1, LRRK2, LTBR, LUZP2, MAGI1, MAGI3, MAP3K8, MAPKAPK2, MLN, MST1, MUC19, MUC22, NCOA7, NCOR2, NDFIP1, NELL1, NFATC1, NFKB1, NKD1, NLRP1, NOD2, NOS2, NOTCH1, NR5A2, NUDT15, NXPE1, OPCML, OSMR, PARK7, PDK1, PER3, PGAP3, PHACTR2, PKIG, PLA2G4A, PLA2R1, PLAU, PLCL1, PRDM1, PRKCB, PRKCQ, PRR5L, PSMD14, PTK2B, PTPN2, PTPN22, PTPRC, PTPRD, PUS10, RAP1A, RARB, RASGRP1, RAVER1, RDX, RFT1, RGS14, RIC8B, RIPK2, RIT1, RMI2, RNF220, RORA, RORC, RPS6KB1, RPS9, RSPO3, RUNX3, SBNO2, SBSPON, SCAMP3, SDK1, SERPINB6, SETBP1, SETD1A, SIRAL2, SKAP2, SLAIN2, SLAMF8, SLC22A23, SLC39A11, SLC39A8, SLC9A8, SMAD3, SMCHD1, SNAPC4, SNX20, SP140, SPATC1, SPMIP7, STAT3, STAT4, STAT5B, STK11, SULF1, SULT1A1, SUOX, SYNDIG1L, TCF4, TET2, TGFBR2, THADA, TIMD4, TLR4, TMEM151B, TMEM258, TNFAIP3, TNFRSF14, TNFRSF1A, TNFSF15, TNIP1, TNRC18, TRAP1, TRAPPC10, TRPM3, TSPAN14, TTC33, TUBD1, TYK2, UBAC2, UBASH3A, UBE2L3, UBE3D, UQCR10, USP34, VSTM2B, VWA7, WSB1, ZBTB16, ZBTB38, ZDHHC23, ZGPAT, ZHX3, ZMIZ1, ZNF568, ZNF831, ZPBP2
